Source: Rummagene, which extracts columns of genes from supplementary tables. Genes are given as human symbols even where the study used another organism, and not in the table's order.

Genes (7): ACKR1, CCR4, CCR5, CCR6, CCR7, CXCL12, CXCR3
Column: cancers-13-05367.nxml--Interactor

Paper: PMC8582389
